Paper: PMC11545554 (part 1 of 2)
Source: Rummagene, which extracts columns of genes from supplementary tables. Genes are given as human symbols even where the study used another organism, and not in the table's order.

Column: 13040_2024_Article_405.nxml-Table_1-Gene; 13040_2024_Article_405.nxml-Table_2-Exposure_Zheng_et_al_19
Genes (6): AIF1, BTN3A1, FCGR3B, MLN, NFKB1, PLA2R1

Column: 13040_2024_Article_405.nxml-Table_4-Unnamed_1
Genes (10): AGTR1, CD19, CD38, EDNRA, FKBP1A, MASP2, MS4A1, NR1I2, PLA2R1, TNFSF13B

Column: 13040_2024_405_MOESM1_ESM.xlsx-Table_S1-exposure
Genes (726): ACE, ACHE, ACP1, ACP5, ACP6, ADA2, ADAM12, ADAM19, ADAM22, ADAM23, ADAMTS13, ADGRE2, ADH4, ADH5, ADH7, ADIPOQ, ADM, AFM, AFP, AGT, AHSG, AKR1A1, AKR1B1, AKR1C1, AKR7A2, ALCAM, ALDH3A1, ALPG, ALPP, AMY1A, AMY2B, ANG, ANGPTL1, AOC1, AP1G2, APCS, APMAP, APOA1, APOA5, APOB, APOBEC3G, APOF, APOH, APOL1, ARFIP1, ARHGAP1, ARSB, ART3, ART4, ASIP, ASPH, ASPN, ATP1B2, AZU1, B3GALT6, B3GAT3, B3GLCT, B3GNT8, B4GALT1, B4GALT2, B4GALT6, BCAN, BOC, BPI, BPIFA2, BPIFB1, BPNT2, BST1, BTD, BTNL8, C1QC, C1QL1, C1QTNF3, C1QTNF5, C1RL, C1orf56, C3, C4BPA, C5, C7, C9, CA1, CA10, CA13, CA3, CA6, CA8, CACNA2D3, CALCOCO2, CAPG, CASP3, CBLN1, CBLN4, CBR1, CBR3, CCDC126, CCL14, CCL15, CCL16, CCL18, CCL23, CCL25, CCL27, CCL3L1, CCL4, CCL4L1, CCL5, CCL8, CCN2, CCN4, CCN5, CCNH, CD14, CD177, CD200R1, CD274, CD300A, CD300C, CD300E, CD33, CD48, CD55, CD59, CD5L, CD7, CD8A, CDCP1, CDH11, CDNF, CDON, CEL, CFH, CFHR1, CFHR4, CFHR5, CFI, CHIT1, CHL1, CHRDL2, CHST12, CHST9, CKM, CLEC11A, CLEC12A, CLEC1B, CLEC3B, CLEC4C, CLIC5, CLMP, CLN5, CLPS, CNDP1, CNP, CNTFR, CNTN1, CNTN2, CNTN4, CNTN5, CNTNAP2, COCH, COL15A1, COL18A1, COL6A1, COLEC12, CP, CPA4, CPB1, CPB2, CPM, CPNE1, CPQ, CPXM1, CPZ, CREB3L4, CREG1, CRELD1, CRHBP, CRISP2, CRISPLD2, CRLF1, CROT, CRP, CRTAC1, CRTAM, CRYZ, CSF1, CSF2RB, CSGALNACT2, CST1, CST2, CST3, CST4, CST5, CST6, CST7, CTRB1, CTSB, CTSC, CTSD, CTSF, CTSH, CTSS, CXCL10, CXCL11, CXCL16, CXCL6, CYB5D2, CYTL1, DCBLD2, DEFA1, DEFB1, DEFB104A, DKK1, DKK2, DKK3, DLK1, DLL1, DNAJC30, DNER, DPEP1, DPP7, DPT, DSC2, DSG2, DUT, DYNLL2, EBI3, ECH1, ECM1, EDAR, EFEMP1, EGF, EMILIN3, ENDOU, ENPP5, ENPP7, ENTPD1, ENTPD5, EPHA2, EPHB2, EPHB6, ERAP1, ERAP2, ERLEC1, ERO1B, ESAM, ESD, EVA1C, F10, F11, F13B, F7, FABP1, FAH, FAM151A, FAM171B, FAM20A, FAM3B, FAM3D, FBLN1, FCER2, FCGR2B, FCGR3B, FCN1, FCN2, FCN3, FCRL1, FCRL3, FCRL4, FCRL6, FETUB, FGF2, FGFBP3, FGFR3, FGL1, FKBP7, FLRT2, FLRT3, FLT4, FMOD, FN1, FRZB, FSTL1, FTCD, FUT3, FUT5, FUT8, GAA, GALNT16, GALP, GDI2, GFRA1, GFRA2, GFRAL, GGH, GHR, GKN2, GLCE, GLO1, GLRX2, GLTPD2, GNLY, GNMT, GNPTG, GNRH2, GP1BA, GP5, GP6, GPC1, GPC5, GPNMB, GPX7, GRAMD1C, GRN, GSN, GSTA1, GSTM3, GSTO1, GSTP1, GZMM, H6PD, HAVCR2, HBZ, HDGF, HDHD2, HGFAC, HIBCH, HP, HPGDS, HPSE, HPX, HS6ST1, HSD17B14, HSP90B1, HSPB1, ICAM1, ICAM5, ICOSLG, IDO1, IDUA, IFI16, IFNAR1, IFNLR1, IGDCC4, IGF2R, IGFBP5, IGFBP7, IGFLR1, IGLL1, IL10RB, IL11RA, IL12B, IL12RB2, IL15RA, IL16, IL17RA, IL17RB, IL17RD, IL18, IL18R1, IL18RAP, IL1R1, IL1R2, IL1RAP, IL1RN, IL23R, IL27RA, IL36R, IL5RA, IL6ST, IL7, IL7R, INPP5B, ISG15, ISLR2, ITIH2, ITIH5, JAM3, KDR, KIAA1549L, KIAA2013, KLK10, KLK13, KLK7, KLK8, KLRB1, KNG1, KYAT3, LAG3, LAMC2, LANCL1, LBP, LCT, LEAP2, LECT2, LEPR, LGALS2, LGALS3, LGALS3BP, LGALS4, LGALS9, LGMN, LHB, LILRA3, LILRA4, LILRA5, LILRA6, LILRB1, LILRB2, LILRB5, LIPN, LMAN2L, LMNB1, LPA, LRIG3, LRP11, LRP12, LRP8, LRPAP1, LRRC15, LRRC4C, LRRN1, LSAMP, LY9, LYVE1, MAN1A2, MAN1C1, MAN2B2, MANBA, MANEA, MANF, MANSC1, MANSC4, MAPK13, MAPKAPK2, MATN4, MBL2, MCAM, METTL24, MFAP2, MFGE8, MGAT2, MGAT4B, MGP, MIA, MMP1, MMP10, MMP12, MMP7, MMP8, MMP9, MPO, MRC2, MSMB, MTHFS, MTRF1L, MXRA7, MYORG, NAAA, NAGK, NAGPA, NCAM1, NCAM2, NCR1, NEGR1, NELL1, NEO1, NFASC, NID2, NLGN2, NMB, NMRAL1, NOG, NPNT, NPPB, NPTX1, NPTXR, NPW, NQO1, NQO2, NRP1, NRP2, NT5C, NTM, NTN1, NTN4, NTNG1, NTRK3, NUDT12, NUDT9, OAF, OAS1, OBP2B, OLFM1, OLFM2, ORM1, OSCAR, OSMR, OXT, PAM, PATE4, PCBD1, PCDH9, PCOLCE, PCOLCE2, PCSK1, PCSK9, PCYOX1, PDCD1LG2, PDCD5, PDE5A, PDGFD, PDGFRB, PDIA3, PDIA5, PDLIM4, PEAR1, PEBP1, PENK, PF4V1, PGLYRP1, PGLYRP2, PGM1, PI3, PIANP, PIGR, PIP, PKDCC, PLA2G2A, PLA2R1, PLAT, PLAU, PLAUR, PLEKHA7, PLG, PLXNA1, PLXNB2, PLXNC1, PNLIPRP2, POFUT1, POFUT3, POGLUT1, POGLUT3, POMGNT2, POSTN, PPA1, PPID, PPIE, PPIL1, PPT1, PRCP, PRDX6, PREP, PROK2, PRSS22, PRSS57, PRTN3, PRXL2A, PSAP, PSAPL1, PSG3, PSG4, PSMB1, PTGDS, PTGFRN, PTGR1, PTHLH, PTN, PTPRU, PXDN, PYY, PZP, QDPR, QPCT, QPCTL, QSOX1, QSOX2, RAB6B, RARRES1, RARRES2, RBP4, RECQL, REG1A, REG3G, REG4, RELT, RET, RETN, RFESD, RGMA, RGMB, RIDA, RMDN1, RNASE1, RNASE2, RNASE3, RNASE4, RNASE6, RNPEP, ROR1, RPN1, RRM2B, RSPO3, RSPO4, RTN4R, S100A4, S100A7, SCARF1, SCARF2, SCG3, SCUBE1, SECTM1, SELL, SELP, SELPLG, SEMA3C, SEMA3E, SEMA3G, SEMA4C, SEMA4D, SEMA5A, SERPINA1, SERPINA11, SERPINA3, SERPINA4, SERPINE2, SERPINF1, SERPINF2, SFRP4, SFTPB, SHANK3, SHBG, SHMT1, SIGLEC12, SIGLEC14, SIGLEC6, SIGLEC7, SIGLEC9, SIRPA, SIRPB1, SIRPG, SLAMF7, SLITRK3, SMOC1, SMPD1, SNCA, SOD3, SPARCL1, SPATA20, SPINK1, SPINK2, SPINK5, SPINK6, SPINT2, SPINT3, SPOCK2, SPOCK3, SPON1, SPON2, SRL, ST3GAL1, ST3GAL6, ST6GALNAC6, SULT2A1, SVEP1, SWAP70, TAPBPL, TCN1, TCN2, TEK, TEPSIN, TF, TFF1, TGFB1, TGFBI, THBS2, THBS4, THSD1, TIE1, TIMP2, TIMP3, TIMP4, TIRAP, TMEM106B, TMEM132A, TMEM132C, TMEM132D, TMEM190, TNFAIP6, TNFRSF10B, TNFRSF11A, TNFRSF19, TNFRSF6B, TPST1, TPST2, TREM1, TREM2, TREML1, TREML2, TXNDC15, TYMP, TYRO3, UBASH3B, UCMA, UGT1A6, ULBP3, UNC5C, UNC5D, UROS, UST, UXS1, VAV1, VEGFA, VEGFC, VIT, VSIR, VWA2, VWC2, WARS1, WFDC1, WFDC5, WFIKKN1, WFIKKN2, XCL1, XXYLT1, ZG16B

Column: 13040_2024_405_MOESM1_ESM.xlsx-Table_S2-exposure; 13040_2024_405_MOESM1_ESM.xlsx-Table_S2-symbol
Genes (1680): A1BG, A4GALT, A4GNT, AASDHPPT, ABHD10, ABLIM3, ABO, ACAA1, ACADM, ACADSB, ACADVL, ACAN, ACAP2, ACAT1, ACAT2, ACBD6, ACBD7, ACE, ACOT13, ACP1, ACP5, ACP6, ACSF2, ACVRL1, ACY1, ACYP2, ADAM22, ADAM23, ADAM9, ADAMTS13, ADAMTS5, ADAMTSL1, ADAMTSL2, ADGRE2, ADGRF5, ADH1A, ADH1C, ADH4, ADH5, ADH6, ADH7, ADI1, ADIPOQ, ADK, ADM2, AFM, AGER, AGFG1, AGRN, AGRP, AGT, AHSG, AIF1, AIF1L, AK1, AKR1A1, AKR1B1, AKR1C3, AKR1C4, AKR1D1, AKR7A2, AKR7A3, ALAD, ALCAM, ALDH1A1, ALDH2, ALDH3A1, ALDH3B1, ALDH6A1, ALDOB, ALDOC, ALKBH3, ALOX15B, AMBP, AMIGO2, AMY1A, AMY2A, AMY2B, ANG, ANGPT1, ANGPT2, ANGPTL1, ANGPTL3, ANGPTL4, ANKRD27, ANTXR1, ANTXR2, ANXA1, ANXA11, ANXA2, ANXA4, ANXA5, ANXA7, AOC1, AOC2, AP1G2, AP2A2, AP4M1, APCS, APLP2, APMAP, APOA1, APOA4, APOA5, APOB, APOBEC3G, APOC1, APOC3, APOE, APOF, APOH, APOL1, APOL3, APOM, APP, APRT, ARB2A, ARF4, ARFIP1, ARG1, ARHGAP25, ARHGEF25, ARL3, ARL4D, ARPC1B, ARRB1, ARSA, ARSB, ARSK, ART3, ART4, AS3MT, ASAH2, ASF1A, ASGR1, ASIP, ASL, ASPH, ASPN, ASPRV1, ASRGL1, ATF6, ATOX1, ATP1B2, ATRN, ATXN3, AZGP1, B3GALT6, B3GAT3, B3GNT2, B3GNT8, B4GALT1, B4GALT2, B4GALT6, B4GALT7, BCAM, BCAN, BCAT2, BCHE, BCL10, BDH2, BDNF, BET1L, BID, BIN1, BLVRB, BMP1, BMP7, BMPER, BOC, BOLA1, BOLA3, BPGM, BPHL, BPI, BPIFA2, BPIFB1, BPNT1, BRD2, BRSK2, BST1, BTC, BTD, BTN3A1, BTN3A3, BTNL8, C1QC, C1QL1, C1QTNF3, C1QTNF5, C1QTNF9, C1R, C1RL, C1S, C1orf198, C2, C3, C4BPA, C5, C6, C7, C8G, C9, CA1, CA10, CA11, CA12, CA13, CA3, CA6, CA8, CACNA2D3, CACYBP, CADM1, CALB2, CALCB, CALCOCO2, CAMK2D, CAMP, CAPG, CAPN2, CASP3, CASS4, CAT, CBL, CBLN1, CBLN4, CBR1, CBR3, CCDC126, CCDC134, CCDC50, CCDC80, CCL11, CCL14, CCL17, CCL18, CCL19, CCL21, CCL22, CCL23, CCL25, CCL27, CCL28, CCL3L1, CCL5, CCL7, CCL8, CCM2, CCNH, CCS, CCT5, CD109, CD14, CD160, CD177, CD200, CD200R1, CD209, CD244, CD248, CD274, CD300A, CD300C, CD33, CD36, CD4, CD46, CD48, CD55, CD58, CD59, CD5L, CD68, CD7, CD72, CD86, CD8A, CDCP1, CDH17, CDH5, CDHR5, CDKN1B, CDNF, CDON, CEACAM8, CEL, CELA2A, CES1, CETN3, CFD, CFH, CFHR1, CFHR2, CFHR3, CFHR4, CFHR5, CFI, CFL2, CHAD, CHGA, CHGB, CHI3L1, CHI3L2, CHIT1, CHKB, CHL1, CHMP2B, CHRD, CHRDL2, CHST11, CHST12, CHST15, CHST4, CHST9, CILP2, CINP, CKMT1A, CKMT2, CLEC11A, CLEC12A, CLEC1B, CLEC3B, CLEC4C, CLEC4G, CLIC5, CLINT1, CLMP, CLN5, CLPS, CLSTN1, CLSTN2, CMBL, CMPK1, CNDP1, CNN1, CNP, CNPY3, CNRIP1, CNTFR, CNTN1, CNTN2, CNTN4, CNTN5, CNTNAP2, COCH, COL10A1, COL11A2, COL15A1, COL18A1, COL1A1, COL28A1, COL2A1, COL3A1, COL6A1, COL6A2, COL6A3, COL9A1, COLEC10, COLEC11, COLEC12, COLGALT1, COMP, COMT, CP, CPA4, CPB1, CPB2, CPLX1, CPLX2, CPM, CPN2, CPNE1, CPOX, CPQ, CPXM1, CPZ, CR1, CR2, CRABP2, CRADD, CRAT, CREB3L4, CREG1, CRELD1, CRH, CRHBP, CRIPTO, CRISP2, CRISPLD2, CRLF1, CRNN, CROT, CRP, CRTAC1, CRTAM, CRYBB1, CRYGD, CRYZ, CSF1R, CSF2RB, CSGALNACT2, CSK, CSNK2B, CSRP1, CST1, CST2, CST3, CST4, CST5, CST6, CST7, CTRB1, CTRB2, CTSB, CTSD, CTSE, CTSF, CTSH, CTSO, CTSS, CTSV, CTSZ, CX3CL1, CXCL1, CXCL10, CXCL11, CXCL12, CXCL16, CXCL5, CXCL6, CXCL8, CXCL9, CYB5A, CYB5D2, CYB5R2, CYTL1, DAPK2, DAPP1, DARS2, DBI, DBNL, DCLK1, DCTD, DCTPP1, DCXR, DDOST, DDT, DECR1, DECR2, DEF6, DEFA5, DEFB1, DEFB104A, DEFB4A, DHX58, DKK1, DKK3, DKKL1, DLD, DLK1, DLK2, DLL1, DLL4, DMKN, DNAJA4, DNAJB1, DNAJB11, DNAJB12, DNAJB14, DNAJB4, DNAJB6, DNAJB9, DNAJC10, DNAJC17, DNAJC27, DNAJC30, DNER, DOC2B, DOK2, DPEP1, DPEP2, DPP7, DPT, DPY30, DSC2, DSCAM, DSG2, DTD1, DTD2, DTX3L, DTYMK, DUSP28, DUT, DYNLL2, EBI3, ECH1, ECHS1, ECI2, ECM1, EDAR, EDIL3, EFEMP1, EFNA3, EFNA5, EFNB2, EGF, EGFLAM, EGFR, EGLN1, EHBP1, EIF1AD, EIF2B1, ELANE, ELMO1, EMILIN3, ENDOU, ENG, ENGASE, ENO2, ENO3, ENPEP, ENPP2, ENPP5, ENPP6, ENPP7, ENTPD1, ENTPD5, ENTPD6, EPB41, EPHA1, EPHA10, EPHA2, EPHA4, EPHA5, EPHB1, EPHB2, EPHB4, EPHB6, EPO, ERAP1, ERAP2, ERBB3, ERLEC1, ESAM, ESD, ESM1, ETFA, EVA1C, EVL, F10, F11, F13B, F2, F5, F7, FABP1, FABP2, FABP4, FAH, FAHD1, FAIM, FAM151A, FAM171A1, FAM171B, FAM177A1, FAM20A, FAM20B, FAM3B, FAM3D, FAP, FAS, FASN, FBLN1, FBLN5, FBP1, FBP2, FCER2, FCGR2A, FCGR2B, FCGR3A, FCGR3B, FCN1, FCN2, FCN3, FCRL1, FCRL3, FCRL4, FCRL6, FCRLB, FER, FETUB, FGF2, FGF23, FGFBP1, FGFBP3, FGFR1, FGFR3, FGG, FGL1, FGL2, FGR, FH, FHIT, FIS1, FJX1, FKBP1B, FKBP2, FKBP4, FKBP7, FLII, FLRT2, FLRT3, FLT1, FLT4, FMOD, FN1, FOLH1, FOLR2, FOLR3, FOXO3, FRZB, FSTL1, FSTL3, FSTL4, FTCD, FTL, FUT3, FUT5, FUT8, G3BP1, GAA, GABARAPL2, GALNT13, GALNT16, GALP, GAPDH, GAS1, GAS6, GATM, GBP1, GBP2, GC, GCA, GCKR, GCLM, GDF15, GDI2, GFER, GFRA1, GFRA2, GFRAL, GGH, GGPS1, GHR, GIP, GKN2, GLB1, GLCE, GLIPR1, GLIPR2, GLO1, GLRX, GLRX2, GLRX3, GLTPD2, GLUL, GM2A, GMDS, GMPR, GMPR2, GNGT2, GNLY, GNMT, GNPDA1, GNPNAT1, GNPTG, GNRH2, GNS, GOLM1, GP1BA, GP5, GP6, GPC1, GPC5, GPCPD1, GPD1, GPN1, GPNMB, GPT, GPX7, GRAMD1C, GRAP, GRAP2, GREM1, GREM2, GRHPR, GRN, GSN, GSR, GSS, GSTA1, GSTM1, GSTM3, GSTM4, GSTO1, GSTP1, GSTT2B, GSTZ1, GUCA2B, GUK1, GUSB, GXYLT1, GZMA, GZMB, GZMK, GZMM, H6PD, HABP4, HADH, HAGH, HAPLN1, HAPLN4, HAVCR1, HAVCR2, HBEGF, HBQ1, HBZ, HDGF, HDHD2, HDHD3, HEBP1, HEXB, HEXIM1, HEXIM2, HGD, HGF, HGFAC, HHIP, HIBCH, HINT1, HK2, HMBS, HMGCS2, HMOX1, HNRNPAB, HOMER2, HP, HPCAL1, HPGDS, HPSE, HRG, HS3ST3B1, HS6ST1, HS6ST3, HSD17B14, HSF1, HSP90B1, HSPA13, HSPA1A, HSPA1B, HSPA1L, HSPB1, HSPG2, HTATIP2, HTN3, HTRA1, HYAL1, IBSP, ICAM1, ICAM4, ICAM5, ICOSLG, IDH1, IDI1, IDI2, IDO1, IDUA, IFI16, IFIT3, IFNAR1, IFNGR1, IFNL3, IFNLR1, IGDCC4, IGF1R, IGF2R, IGFALS, IGFBP1, IGFBP2, IGFBP3, IGFBP4, IGFBP5, IGFBP6, IGFBP7, IGFLR1, IGLL1, IGLON5, IGSF3, IGSF8, IHH, IL10RB, IL11RA, IL12B, IL12RB1, IL15RA, IL16, IL17B, IL17RA, IL17RD, IL18R1, IL18RAP, IL1R1, IL1R2, IL1RAP, IL1RN, IL20RA, IL22, IL22RA2, IL27RA, IL2RA, IL2RB, IL33R, IL36R, IL5RA, IL6R, IL6ST, IL7R, IL9, INHBA, INHBB, INHBC, INPP5B, INSL5, INSR, IRAK4, IRF2, IRF3, ISG15, ISLR2, ISOC1, ITGA2, ITIH1, ITIH2, ITIH3, ITIH4, ITIH5, ITLN1, ITPA, ITPKA, IVD, JAG1, JUND, KCNAB2, KDR, KIAA1549L, KIR2DL3, KIR2DL4, KIRREL2, KIT, KL, KLB, KLC1, KLK10, KLK11, KLK12, KLK13, KLK14, KLK3, KLK7, KLK8, KLKB1, KLRB1, KNG1, KPNA2, KPNA6, KREMEN1, KRT1, KRT20, KRT5, KYNU, LACRT, LAG3, LAMC2, LANCL1, LAP3, LAYN, LBP, LCN1, LCN2, LCP1, LCT, LDHA, LDHB, LDHC, LDLRAP1, LEAP2, LECT2, LEFTY2, LEPR, LGALS2, LGALS3, LGALS3BP, LGALS4, LGALS9, LGMN, LGR4, LGR5, LHB, LIFR, LILRA2, LILRA4, LILRA5, LILRA6, LILRB1, LILRB2, LILRB3, LILRB5, LIMA1, LINGO1, LIPN, LMAN2, LMAN2L, LOXL3, LPO, LRIG1, LRIG3, LRP10, LRP11, LRP12, LRP4, LRP8, LRPAP1, LRRC15, LRRC32, LRRC4B, LRRC4C, LRRTM2, LRRTM4, LSAMP, LTBP4, LTF, LUM, LY75, LY9, LYPD3, LYPLAL1, LYVE1, LYZ, LZIC, MAGI2, MAN1A2, MAN1C1, MAN2B2, MANBA, MANEA, MANF, MANSC1, MANSC4, MAP1LC3A, MAP2K1, MAP2K3, MAP3K3, MAPK12, MAPK13, MAPK3, MAPK8, MAPK9, MAPKAPK2, MAPRE1, MAPRE2, MARK3, MASP1, MATN2, MATN3, MATN4, MAX, MBL2, MCEE, MCEMP1, MCF2L, MCL1, MDGA1, MDGA2, MDH1, MDK, MET, METAP1, METTL24, MFAP2, MFAP4, MFGE8, MFNG, MGAT1, MGAT2, MGAT4B, MGAT4C, MGP, MIA, MICB, MIF, MINPP1, MLN, MMAB, MMP1, MMP10, MMP12, MMP13, MMP16, MMP19, MMP2, MMP7, MMP8, MMP9, MPG, MPO, MPPED2, MPST, MRC1, MRC2, MSMB, MSMP, MSR1, MST1, MTHFD1, MTHFD2, MTHFS, MTHFSD, MTRF1L, MUC16, MUSK, MVD, MX1, MXRA7, MXRA8, MYBPC1, MYOC, MYOM2, MYZAP, NAAA, NADK, NAGK, NAGLU, NAGPA, NANS, NAP1L4, NAPG, NBL1, NCAM1, NCAM2, NCAN, NCF1, NCR1, NCR3, NDE1, NDRG3, NDST1, NEGR1, NEK7, NELL1, NEO1, NETO1, NFASC, NFKB1, NHEJ1, NID1, NID2, NIT2, NLGN1, NLGN2, NMB, NME2, NME4, NMRAL1, NMT1, NMT2, NNMT, NOG, NOTCH1, NOTCH3, NOTUM, NPDC1, NPL, NPNT, NPPA, NPPB, NPTX1, NPTX2, NPTXR, NPW, NQO1, NQO2, NRBP1, NRCAM, NRP1, NRP2, NRXN3, NSF, NSFL1C, NT5C, NT5C2, NT5C3A, NT5DC3, NT5E, NT5M, NTF3, NTM, NTN1, NTN4, NTNG1, NTRK2, NTRK3, NUCB1, NUDCD3, NUDT12, NUDT2, NUDT5, NUDT9, OAF, OBP2B, OGN, OLA1, OLFM1, OLFM2, OLFML3, OLR1, OMD, OMG, OPCML, OSMR, OVCA2, OXT, P4HB, PAICS, PAK4, PAM, PARK7, PARP1, PARVA, PATE4, PAWR, PCBD1, PCBD2, PCDH10, PCDH9, PCNP, PCOLCE, PCOLCE2, PCSK1, PCSK2, PCSK7, PCSK9, PCYOX1, PDCD1LG2, PDCD5, PDCD6, PDCD6IP, PDE4A, PDE5A, PDGFA, PDGFD, PDGFRA, PDGFRB, PDGFRL, PDHX, PDIA5, PDK1, PDLIM1, PDLIM4, PDXK, PEAR1, PEBP1, PECR, PELO, PENK, PEX14, PF4, PF4V1, PFKM, PGD, PGLS, PGLYRP1, PGLYRP2, PGLYRP3, PGM1, PGM2, PGP, PHPT1, PI3, PIANP, PIGR, PIK3CG, PILRA, PIP, PIP4K2A, PKDCC, PKLR, PKP2, PLA2G12B, PLA2G2A, PLA2G7, PLA2R1, PLAT, PLAU, PLAUR, PLCG1, PLCG2, PLD3, PLEK, PLEKHA1, PLEKHA7, PLG, PLOD2, PLOD3, PLTP, PLXNA1, PLXNA4, PLXNB2, PLXNC1, PLXND1, PMEL, PMM1, PMM2, PMVK, PNKP, PNLIP, PNLIPRP1, PNLIPRP2, PNP, POFUT1, POFUT3, POGLUT1, POLI, POLM, POMC, POMGNT2, POR, POSTN, PPA1, PPA2, PPCS, PPIC, PPID, PPIE, PPIH, PPIL1, PPP1R14A, PPP1R1A, PPP2R5A, PPT1, PRCP, PRDX1, PRDX6, PREP, PRG3, PRKCA, PRKCB, PRKCSH, PROC, PROK2, PROS1, PRPSAP1, PRPSAP2, PRSS1, PRSS2, PRSS22, PRSS27, PRSS3, PRSS57, PRSS8, PRTN3, PSAP, PSAPL1, PSAT1, PSG3, PSG4, PSG5, PSG7, PSG9, PSMB1, PSMB4, PSMD9, PSME1, PSME2, PTEN, PTGDS, PTGES2, PTGFRN, PTGR1, PTHLH, PTK7, PTN, PTPN7, PTPN9, PTPRJ, PTPRS, PTPRU, PXDN, PYGL, PYY, PZP, QDPR, QPCT, QPCTL, QSOX2, RAB1A, RAB21, RAB22A, RAB31, RAB6B, RAD23B, RALB, RAP1GDS1, RARRES1, RARRES2, RBM17, RBP1, RBP4, RBP5, RBP7, RCAN1, RCN1, RECQL, REG1A, REG1B, REG3A, REG3G, REG4, RELT, REN, RET, RETN, REXO2, RFESD, RFK, RGMA, RGMB, RGS18, RHOC, RIPK2, RMDN1, RNASE1, RNASE2, RNASE3, RNASE4, RNASE6, RNASET2, RNPEP, ROBO1, ROBO2, ROR1, ROR2, RPE, RPIA, RPN1, RPS6KA1, RRM1, RRM2B, RSPO1, RSPO3, RSPO4, RTN4IP1, RTN4R, RTP4, S100A12, S100A14, S100A16, S100A2, S100A4, S100A6, S100A7, S100A9, SAA1, SAA2, SAA4, SAR1A, SARS2, SAT2, SBDS, SCARA5, SCARF1, SCARF2, SCG3, SCGB3A1, SCGN, SCIN, SCO2, SCUBE1, SCUBE3, SDCBP2, SDF2, SDF2L1, SDSL, SECTM1, SELE, SELL, SELP, SELPLG, SEMA3C, SEMA3E, SEMA3G, SEMA4A, SEMA4C, SEMA4D, SEMA5A, SEMA6A, SEMA6B, SEMA7A, SEPSECS, SERPINA1, SERPINA10, SERPINA11, SERPINA12, SERPINA3, SERPINA4, SERPINA5, SERPINA9, SERPINB1, SERPINB13, SERPINB4, SERPINB5, SERPINB8, SERPINC1, SERPIND1, SERPINE1, SERPINE2, SERPINF1, SERPINF2, SERPING1, SERPINH1, SEZ6L, SF3B4, SFRP1, SFRP4, SFTPB, SFTPD, SGK3, SH3BGRL2, SH3BGRL3, SH3BP2, SH3GLB2, SHANK3, SHBG, SHH, SHMT1, SIAE, SIGLEC1, SIGLEC12, SIGLEC14, SIGLEC5, SIGLEC6, SIGLEC7, SIGLEC9, SIRPA, SIRPB1, SIRPG, SLAMF6, SLAMF7, SLIT2, SLITRK1, SLITRK3, SLITRK5, SLITRK6, SLMAP, SLPI, SMAD1, SMAP1, SMOC1, SMOC2, SMPD1, SMPDL3A, SNAP29, SNCA, SNPH, SNUPN, SNX1, SNX8, SOD3, SORCS1, SORD, SPARC, SPARCL1, SPATA20, SPHK1, SPHK2, SPINK1, SPINK2, SPINK4, SPINK5, SPINK6, SPINK7, SPINT1, SPINT2, SPINT3, SPOCK2, SPOCK3, SPON1, SPON2, SPP1, SRA1, SRGN, SRI, SRL, ST13, ST3GAL1, ST3GAL6, ST6GALNAC6, ST8SIA6, STAMBP, STAMBPL1, STARD5, STAT3, STAT6, STC1, STIM1, STX7, STX8, SUB1, SULT1A3, SULT2A1, SUMO3, SVEP1, SWAP70, SYK, SYT11, TAC1, TAGLN, TAGLN2, TALDO1, TAPBPL, TAX1BP3, TBCB, TBCE, TCEA2, TCL1A, TCN1, TCN2, TEC, TEK, TES, TESC, TF, TFF1, TFF2, TFF3, TFPI, TFPI2, TFRC, TG, TGFBI, TGFBR3, TGM2, TGM3, TGM4, THBS1, THBS2, THBS3, THBS4, THG1L, THSD1, THYN1, TIE1, TIGIT, TIMD4, TIMP2, TIMP3, TIMP4, TINAGL1, TIRAP, TLL1, TLR1, TLR2, TLR3, TMEFF1, TMEM106A, TMEM106B, TMEM132A, TMEM132B, TMEM132C, TMEM132D, TMEM190, TMEM9, TNC, TNFAIP3, TNFAIP6, TNFAIP8, TNFRSF11B, TNFRSF17, TNFRSF19, TNFRSF1A, TNFRSF1B, TNFRSF21, TNFSF12, TNFSF13B, TNFSF14, TNFSF15, TNFSF8, TNR, TNXB, TP53I3, TPI1, TPM4, TPP1, TPSAB1, TPSB2, TPST1, TPST2, TRDMT1, TREM1, TREM2, TREML1, TREML2, TRIL, TRIM3, TRIO, TSG101, TSSC4, TSTD1, TTL, TWSG1, TXNDC12, TXNDC15, TXNDC5, TXNL4B, TYRO3, UAP1, UBASH3B, UBE2C, UBE2F, UBE2N, UBLCP1, UBXN2B, UCMA, UGDH, UGT1A1, UGT1A6, ULK3, UNC5B, UNC5C, UNC5D, UPP1, UROD, UROS, USP15, USP8, UST, UXS1, VASN, VAT1, VAV1, VEGFA, VEGFC, VIM, VIT, VNN2, VOPP1, VPS26A, VTA1, VTN, VWA1, VWA2, VWC2, VWF, WBP2, WFDC1, WFDC2, WFDC5, WFIKKN1, WFIKKN2, WIF1, WWOX, XCL2, XPNPEP1, XRCC4, XXYLT1, YEATS4, YWHAB, ZFAND1, ZG16B, ZYX
